Source: Rummagene, which extracts columns of genes from supplementary tables. Genes are given as human symbols even where the study used another organism, and not in the table's order.

Genes (529): ITM2B, RPS11, TYMP, SELENOS, LPL, YWHAB, RPL36AL, TINAGL1, RPS12, MYL12B, ANXA1, LY6E, APRT, NOP53, SDCBP, TM9SF3, NFKBIA, RPL23, CALM1, ANXA5, HSPB1, PDIA3, RBM25, REL, RBM39, P4HA2, NFIC, RPS27A, SPRY1, TKT, SBDS, PEBP1, HIC1, CFL1, PECAM1, POLR2L, RPS8, SOD2, F8, S100A6, TMSB10, RPL29, RPL35A, IER2, SOX4, NEDD8, MYL9, KLF6, RPL37, RAMP2, PSMD8, PCOLCE2, GNG11, S100A11, QKI, JUND, TCIM, ZFP36L1, PNRC1, KLF4, CD9, CD44, PTPRA, SH3BGRL3, YBX3, PPIB, EEF2, SPARC, CCPG1, GIMAP7, PRDX1, IER5L, WASF2, EEF1B2, PDIA6, RPS19, PLEK, HSP90B1, UBC, RSRC2, CCN2, TGFBR2, TIMP3, C11orf96, HNRNPA2B1, CHD9, UBA52, NACA, COXFA4L2, NNMT, CALR, SNX3, RAC1, GAS6, FTL, EIF1AX, MEF2C, TPI1, ATP5ME, SPARCL1, TACC1, TUBB, NDUFS6, MXRA7, SRRM2, RPS5, RPL39, KDM6B, P4HB, PTMA, LAPTM5, CDC37, TALDO1, RPS16, MAP1B, BRI3, ITGBL1, RPLP2, HSPA1A, PRDX5, RPS14, DAB2, ARPC5, TMA7, GLIPR2, RABAC1, COX6A1, UAP1, H2AJ, UQCRH, CNBP, EMP2, CLTA, UBXN4, LST1, MNDA, CLTB, TUBB4B, IGFBP2, PTP4A2, S100A4, THBS4, C19orf53, TXNIP, NHERF2, EIF5, RPLP0, COL6A2, ZFP36L2, RPL26, RNH1, GSTO1, SFPQ, COL4A2, TPM2, APLP2, RPL10, RPS15A, KLF2, CDC42EP2, MSN, SRGN, FKBP8, MAP1LC3B, RPS2, NDUFB2, CRIP2, GLUL, FTH1, RHOC, FAM3C, PSMC5, VIT, MTUS1, RPS13, IFI27, TAGLN2, CXCL2, GDF10, RPL28, NUCKS1, PPP1R14B, PTPRC, PIK3R1, SNRPG, PCBP1, ARPC2, RPL4, MTDH, SOD1, RPS29, DDX5, VIM, RRBP1, C12orf57, DDX18, PRDX6, OSBPL1A, EIF4G2, IFITM2, CSNK1A1, CFLAR, RPL14, CALD1, VDAC1, H3-3A, MPHOSPH8, PSMB6, PROCR, S100A10, MT1X, ETS1, S100A13, LGALS3, SOCS3, SON, RPS3A, RPS27, DEK, MYL12A, RPL6, FAU, TCF25, ST13, CST3, RPS4Y1, ADIRF, CEBPD, ETS2, BZW1, RRAS, ELOB, COX17, RHOBTB3, EIF4A1, SSB, EGFR, ADGRF5, NAMPT, ANXA2, HNRNPA3, FABP5, FSTL1, RPL12, RPS18, PPP1R14A, TNFAIP2, PA2G4, CD46, LGALS1, STOM, HP1BP3, GIMAP4, LMAN1, GYPC, AQP1, HIGD1B, TPM1, PNISR, CD81, COL5A2, TUBA1A, DDX24, TXN, CFD, PTMS, UBXN1, EEF1D, RPL8, TIMP4, RACK1, MYL6, ACTN4, GNG5, FAM89A, EIF2S2, MFAP5, TUBA1B, FBLN2, RAP1B, MMRN2, GOLIM4, AKAP12, SELENOW, LMO4, UBL5, CDC42, ANXA3, SRSF3, HNRNPU, TMSB4X, RPL30, IL32, CD59, RPS24, PGF, LCP1, ITGB1, FOS, SAP18, EEF1A1, RPS20, CD63, EID1, DLC1, HMGB1, HLA-B, LARP6, PFN1, PARK7, AHNAK, CCN1, SERBP1, SNRPB, LTBP2, RPL5, CDKN1C, RPL3, RPL41, RPL7A, RPS4X, CD37, DYNLL1, SERP1, HSP90AA1, RPL19, TMBIM6, ATP2B1, SRRM1, PLXDC1, EMP1, MORF4L1, HNRNPA0, PDAP1, GUK1, ATP5F1E, CD36, SPCS2, CALM2, EIF1, RPS26, PPIA, MYH9, IRF1, PTPRB, NAP1L1, COL4A1, NDUFB8, SSPN, MTPN, PDLIM1, H1-10, HNRNPA1, HSP90AB1, SSR3, FDPS, PALMD, TPM4, IFNGR1, PFDN5, TNFAIP6, CXCL8, GPX4, ACTA2, CAVIN1, RAB2A, SAT1, DPYSL2, HSPA8, TMED9, G0S2, NPM1, HLA-E, CCN5, IL6ST, HNRNPDL, WARS1, MZT2B, GAPDH, ARHGAP29, EPAS1, PLAU, SLC25A3, RAB14, DYNC1I2, CD300LG, CCNI, RPLP1, RPL15, COX7A2, HLA-C, LRRFIP1, HNRNPK, RPL18, EDF1, KIF5B, CBR3, MT2A, EIF5A, JSRP1, RPL32, DPP7, KLF13, CAVIN2, PPP1R15A, ARGLU1, SEPTIN7, RPL7, FLNA, SMIM14, PRELP, UBB, SEC62, RPL36, RTN4, IER3, CAST, PMP22, BMP4, CALU, BTF3, SRP14, NFE2L2, IGFBP7, SPTBN1, ZEB2, MRC2, HES1, PODXL, RPL18A, ACVRL1, CIRBP, SERPINB1, IFITM3, RWDD1, TLN1, RGS5, RHOA, YBX1, COTL1, RPS28, RPL11, ROMO1, CAMK2N1, GSTP1, SLC25A6, OAZ1, CHCHD2, NUCLEOLIN, PLAUR, SQSTM1, RPS15, RAN, GNAI2, JUNB, TNFRSF1B, RPL34, DPT, F10, FILIP1L, FERMT2, ATP5F1B, CTSS, GSN, STAT3, DSTN, FNDC5, PPFIBP1, RPS21, NEGR1, HINT1, LMNA, RPL10A, SERF2, RPL13, ATP6V0E1, RPL23A, RPS7, TAGLN, ARL6IP4, CLIC1, RPS3, CCDC80, ITIH5, SEM1, LRPAP1, NDUFS5, CHMP2A, GPX3, ARF1, DDX21, TNFAIP3, RPL24, H3-3B, REXO2, DNAJA1, H4C3, SEC61G, TNFSF10, MGST3, EIF3K, TSPAN4, PRELID1, TM4SF1, CSDE1, TPM3, FUS, RPSA, YWHAE, RPS9, KTN1, BTG1, RPS23, LYZ, FKBP1A, XRCC5, CD55, PSMA7, TIMP1, EPB41L2, GADD45B, YWHAZ, ACTB, LDHA, EFHD1, RPL21, NDUFA12, MTCH1, PLAC9
Column: 42003_2022_4088_MOESM11_ESM.xlsx-Sheet_1-Gene_name
Caption: pericytes showed a response indicative of cellular activation, stress response, and regeneration, enriching for 3**8**  Supplementary Data 8

Genes (21): GPX4, MYL6, NFKBIA, RPL10, VIM, ACTA2, SLC25A6, RACK1, CALM1, FTH1, FTL, MT1X, ACTB, HLA-C, CTSS, UBC, IFITM2, ACVRL1, TPM1, TIMP3, HLA-E
Column: 42003_2022_4088_MOESM13_ESM.xlsx-Figure_3d-h-gene
Caption: 5–9. Gene expression data from cell validation experiments can be found in Supplementary Data **10**  Supplementary Data 10

Genes (12): CHRNA1, TNNT3, APOE, MYL2, TNNI2, TNNT1, ENO3, MYF5, IGFBP5, PAX7, TNNC1, NCAM1
Column: 42003_2022_4088_MOESM13_ESM.xlsx-Figure_4b-c-gene
Caption: 5–9. Gene expression data from cell validation experiments can be found in Supplementary Data **10**  Supplementary Data 10

Paper: PMC9588010
